Paper: PMC5322592
Source: Rummagene, which extracts columns of genes from supplementary tables. Genes are given as human symbols even where the study used another organism, and not in the table's order.

Column: 40659_2017_Article_108.nxml--Gene_symbol
Caption: The result of function annotation for DEGs in CAF samples was shown in Table **4**  The allele-specific copy number (ASCN) of the 11 genes with high loss of heterozygosity (LOH) frequencyLXNRASL11AKCNRGTFAP2CSPHK1TP53INP1HOXD12ERRFI1RPS6KA6DNAJB4ITGA7
Genes (11): DNAJB4 ERRFI1 HOXD12 ITGA7 KCNRG LXN RASL11A RPS6KA6 SPHK1 TFAP2C TP53INP1
